Paper: PMC8102483 (part 9 of 9)
Gene lists read by software from the paper's tables and supplementary files (Rummagene). Names were converted to human gene symbols, whatever the organism studied; row order is not kept.

Column: 41419_2021_3724_MOESM8_ESM.xlsx-SchM_MLN3_CtrlPsor_DEG_SigUpGen-Unnamed_0
Caption: chart in (Fig. 3D) and all differential expression data was listed in (SI Table **4**)  Supplementary table 4
Genes (22): ODF2, ANXA1, MC1R, S100A8, CBR3, TRMT1, TMCC1, KRT14, DOCK7, MPDZ, IFTAP, DNAJC13, DPP4, PIP4K2B, NOL12, S100A11, CNN3, S100A9, TBC1D7, LIMA1, MFSD12, KRT16

Column: 41419_2021_3724_MOESM8_ESM.xlsx-SchM_SC_CtrlPsor_DEG_SigUpGene-Unnamed_0
Caption: chart in (Fig. 3D) and all differential expression data was listed in (SI Table **4**)  Supplementary table 4
Genes (184): MFSD1, NACC2, SOX5, SERPING1, TSPAN9, APOL6, ZNF91, GALR1, ENSA, RPS17, CHCHD1, CHURC1, HLA-C, IFITM3, TM9SF3, CCM2, FKBP15, CAAP1, AGTPBP1, VDAC1, DKK3, CD74, HSPA5, PRPF31, GPR107, STX12, B2M, PKN1, RC3H2, ENOSF1, KRT14, PDCD10, STING1, S100A7, HSD17B11, KANSL2, SCN1B, BGN, IARS2, PSMA5, LMBRD1, PIP4K2A, MXRA7, NUDT16L1, CCT5, ACOX1, PPM1A, ATF4, EIF2AK4, PARP1, IFT52, ASPH, FOXN2, SLC11A2, SSR4, S100A8, ACTR2, INPP1, HLA-DRB1, MRPL15, CAPN1, VMP1, CARD8, BRD4, PIP4P2, ANKZF1, MICU3, FIGN, VEGFB, LATS1, JTB, PDE4DIP, PDZRN3, NBN, FARS2, RETREG3, NCBP2AS2, GNL3, SPG7, PTBP3, KCNS3, CHD9, AMD1, ZNF219, C19orf12, CRELD2, SCPEP1, SUPT20H, ITGB1BP1, EXOSC6, TGOLN2, TIPRL, POGZ, GDAP1, COPZ1, TAF1D, HLA-A, MSH6, TMEM120A, TMEM219, KRT16, ALYREF, ICMT, ZNF487, LCAT, CANX, KRR1, STARD10, HERC2, GBF1, STEAP1B, SOX13, MRPS16, GPN3, SLC39A7, TRAPPC12, TMEM45A, MT-ND3, MYDGF, SIK2, C1S, CTNNA1, SPCS3, LSAMP, FXYD5, KRT6B, HAT1, ETF1, HSP90B1, PLXNB2, MLLT1, GABARAP, NDUFS2, SPG21, CTXND1, LARP6, SCML1, LGALS3BP, DENND1B, ITPR1, ESD, FBXL3, HIKESHI, ARHGAP24, FDPS, NRG3, COPE, TRIM28, NDUFA12, NUP133, TMEM167A, MTHFD2L, NEURL1, SEC22B, ABHD14B, DCP1A, AKIRIN1, SMIM8, TIMP2, SPTBN1, ZBED11, HLA-B, CYP27A1, NDUFC2, ZNF462, S100A13, POP5, TNFRSF19, ERGIC3, BLVRA, LTBP4, TRPV3, ANKHD1, KBTBD2, ATIC, AHR, FH, VPS39, MMP24OS, NUDT9, HMBOX1, PLP1, PLAC9, S100A9

Column: 41419_2021_3724_MOESM10_ESM.xlsx-SI_table6_Ligand-Receptor-LigandName
Caption: interactions of psoriatic cell types were visualized in chord plot (Fig. 4A, SI Table **6**)  Supplementary table 6
Genes (93): NID1, PLAU, GSTP1, CNTNAP1, IL6, COMP, SERPINE2, LTF, FBN1, TFPI, SELP, FGF2, COL18A1, GRN, CXCL2, COL5A3, BMP2, RABEP2, PTDSS1, IL17B, CCL19, COL1A1, RABEP1, SERPINE1, ITGA4, GZMB, TIMP1, PVR, BMP1, WNT5A, SERPINA1, ANGPT2, CD58, PTN, CD226, TGFB1, THBS1, LAMC2, EPGN, ADCYAP1, IL36G, SERPING1, NMU, LIF, HLA-A, ADAM17, APOE, GPI, CLDN11, LAMB1, PLAT, TNFRSF11B, CRLF1, BMP7, CLEC11A, ITGB2, ADM, VCAM1, PTPRC, SAA1, LAMB2, CD200, PCDH1, PDGFB, HDC, SEMA3F, ADAM23, CTSG, FGF14, A2M, JAG2, VWF, CFH, HSP90B1, HSPG2, SDK2, AGRN, FN1, COL4A1, SDK1, TNFSF10, EREG, CCL26, FGF7, ADAM15, AREG, IL15, CALR, CXCL1, DCHS1, PODXL2, SECTM1, MANF

Column: 41419_2021_3724_MOESM10_ESM.xlsx-SI_table6_Ligand-Receptor-ReceptorName
Caption: interactions of psoriatic cell types were visualized in chord plot (Fig. 4A, SI Table **6**)  Supplementary table 6
Genes (386): GRM3, LRP1, OPRD1, ITGAL, INPP5K, UNC5B, RYK, GRM7, TNFRSF11B, LIFR, INSR, S1PR2, ADORA2B, CHRM1, DLG1, C5AR1, GRIA1, EDNRB, ERBB4, SSTR2, RAMP1, MYLK, SCARB2, CCR6, MRGPRX2, IL1RAP, GPR55, ACVRL1, DDR1, MCHR1, LYVE1, F2R, BMPR1B, GPR4, PTPRB, FGFRL1, MC5R, CD8A, NOTCH1, CHRM3, DSC2, AMFR, SDC1, AGTR1, TACR2, MAG, RAMP2, IL36R, P2RY1, S1PR4, ITGA7, GPR18, ANTXR1, CD4, SELENOS, CD40, PVR, CD3G, GRIN1, UNC5C, GRM1, ROBO2, P2RY6, OPRM1, CDH1, GPR132, ADRA1B, MCC, ADRA1D, ITGA5, EPHA7, RPSA, GABBR1, ICAM2, FZD6, DERL1, P2RY10, BDKRB2, CX3CR1, SEC63, HTR7, ACKR5, TAS2R14, PIK3CB, PTK7, GIPR, NGFR, F11R, OXGR1, SELP, L1CAM, TRIM27, CNTN1, GLP2R, TGFBR3, CD151, CCR2, LRP8, BAMBI, CDH2, CYSLTR1, HCAR2, FOLR1, AVPR2, GPR20, RYR1, ADRA2B, JAM2, PTGER4, DLG3, LPAR4, S1PR5, TNFRSF1B, PTCH2, NECTIN2, HTR2A, IL2RB, ADORA3, CFTR, ERBB2, FFAR2, TRAF2, NRP2, RGMA, ROR1, FZD8, FPR1, GHRHR, NPFFR2, LPAR5, M6PR, IGF2R, CD28, IL17RB, NPY5R, S1PR3, KCNH1, TNFRSF11A, LPAR1, ITGA3, GRM5, ATRN, DLG4, HCRTR2, ACVR2B, CD44, LEPR, NTRK2, CD200R1, NCAM1, PTPRZ1, ITGA2, VIPR1, ITGAM, CALCRL, CHRM5, ITGB8, CCR4, GPC4, EBP, TGFBR1, ADRA1A, OPN4, SORL1, DAB2, PLXNA3, PCDH7, PTAFR, ITGB2, IL6ST, ITGA6, GLG1, AVPR1A, GPR68, FGFR3, ITGA4, P2RY14, JMJD6, GHR, LTB4R2, ITGB4, RACK1, NCSTN, ADRB1, JAM3, TACR1, PTGDR2, HCAR3, CD226, CXCR6, P2RY2, ACKR4, PTH1R, HRH2, CCKBR, FZD4, ENG, P2RY13, RYR2, LRP5, CCR5, IL1R2, NLGN1, BMPR2, F2RL2, SELL, KDR, ICAM1, FZD3, NECTIN3, EGFR, ADCYAP1R1, RAMP3, HMMR, NOTCH3, GPC1, SELE, VLDLR, CCR7, ITGA9, CXCR2, NTRK1, GPR27, TNFRSF1A, FGFR2, CD2, ITGB1, PTPRS, TIE1, CCRL2, F3, PTPRK, TLR2, GPBAR1, NEO1, GPER1, HTR2C, ITGA2B, PDGFRB, CCR10, PDGFRA, ADORA1, PTPRF, ITGA8, IL6R, SCARB1, ACVR2A, FGFR1, GPR15, EPHA2, GRM8, SORT1, IL15RA, IL20RB, ROR2, LPAR6, FZD2, IL7R, GPR150, TNFRSF12A, ITGAD, HRH1, KISS1R, LDLR, NOTCH4, ITGA1, XCR1, DSG2, TGFBR2, APLNR, NECTIN1, GPR84, FLT1, PKD1, ACVR1, TNFRSF10A, SDC3, BMPR1A, SFRP1, TIGIT, DAG1, FZD1, LGR4, IL2RG, FAS, LPAR3, ALK, PTGER2, FKBP1B, IL4R, LPAR2, FFAR3, NOTCH2, CLSTN1, PTGFR, SUCNR1, LRP2, NPY1R, VDR, F2RL1, NTSR1, SDC4, FRZB, MUSK, PTGDR, TSHR, CYSLTR2, FPR2, AGER, VIPR2, CXCR4, CD22, RGMB, PTGER3, FCN1, TBXA2R, GPR176, FZD7, CXCR3, RXFP2, CD7, ITGB6, CD36, LRP6, GLP1R, ADRB2, TNFRSF14, HTR1F, CCR3, PLXNB2, EDNRA, SCTR, FZD5, CD47, TNFRSF10D, EPOR, PTCH1, CRHR2, KIT, TFRC, C3AR1, GABBR2, EPHB4, ITGB7, ACKR3, PTH2R, CNTFR, DRD3, DDR2, LSR, PLAUR, SELPLG, LRP11, TEK, TYRO3, NRP1, CLCA2, ADRA2C, BDKRB1, LTB4R, TNFRSF10B, GP6, SCARF1, ADRA2A, MC1R, VCAM1, CD3D, S1PR1, ERBB3, ITGA10, GPR83, SSTR1, SDC2, ITGAV, CNR1, ITGA11, RXFP1, CLDN11, MET, GALR1, IFNAR1, ITGB3, ITGAX, ITGB5, PTGIR, CCR1

Column: 41419_2021_3724_MOESM7_ESM.xlsx-Identified-genes
Caption: and their target genes, including the primary susceptibility gene loci and HLA-C*06:02 (SI Table **3**)  Supplementary table 3
Genes (43): CAVIN1, CASR, TNFAIP3, SLC45A1, IRF4, STAT5B, EXOC2, STAT5A, STARD6, PRM3, AIM2, B3GNT2, AP5B1, IFNGR2, ELMO1, ZC3H12C, CARM1, HLA-C, STAT3, CARD14, IL23A, ZNF143, TMC6, ZFYVE16, ZNF683, MBD2, SON, SYNE2, IL12B, KLF4, TAGAP, ETS1, RIGI, ITPRID1, RUNX3, IL13, SOCS1, C1orf141, TNFRSF9, MTHFR, IL33R, TNIP1, ILF3

Column: 41419_2021_3724_MOESM7_ESM.xlsx-European_and_Chinese-Unnamed_1
Caption: and their target genes, including the primary susceptibility gene loci and HLA-C*06:02 (SI Table **3**)  Supplementary table 3
Genes (48): NFKBIA, C1orf141, SON, PLCL2, CSMD1, TNFAIP3, ITPRID1, RUNX3, ELMO1, NOS2, KLF4, TRAF3IP2, IL33R, SERPINB8, CASR, RUNX1, IKZF3, ZMIZ1, AIM2, NFKB1, CARD14, GPR160, IFNLR1, RIGI, IL23R, ETS1, ZNF683, ZNF816, PTTG1, MTHFR, COG6, AP5B1, TP63, ZNF143, ZC3H12C, B3GNT2, IL12B, TAGAP, GJB2, TNIP1, TYK2, SYNE2, TMC6, IFNGR2, RNF114, NFKBIZ, LRRC7, ZFYVE16
